Paper: PMC10777520
Gene lists read by software from the paper's tables and supplementary files (Rummagene). Names were converted to human gene symbols, whatever the organism studied; row order is not kept.

Column: 12933_2024_Article_2119.nxml--Target
Genes (7): COL1A1, CPT1A, CTF1, DGAT2, FBP1, PCSK9, SMAD7
